Paper: PMC11236684
Source: Rummagene, which extracts columns of genes from supplementary tables. Genes are given as human symbols even where the study used another organism, and not in the table's order.

Column: DataSheet_1.docx-0-Genes
Genes (5): GAPDH NDUFB2 NDUFB6 PDHA1 SDHB
